Paper: PMC13369745
Gene lists read by software from the paper's tables and supplementary files (Rummagene). Names were converted to human gene symbols, whatever the organism studied; row order is not kept.

Column: 41467_2026_72902_MOESM4_ESM.xlsx-Fig_8a-Control_mimic; 41467_2026_72902_MOESM4_ESM.xlsx-Fig_8b-Control_inhibitor
Genes (7): ATXN1L, FAM3C, NEDD4, PDE4D, RNF4, ZBTB4, ZNF367
